Paper: PMC9561827
Source: Rummagene, which extracts columns of genes from supplementary tables. Genes are given as human symbols even where the study used another organism, and not in the table's order.

Column: Table1.xlsx-Sheet1-Gene_symbol
Caption: Click here for additional data file
Genes (112): MMP9, SEMA4A, KLRC3, TRAF3, S100A8, ITGAL, SORT1, IL27RA, CIITA, SOS2, TNFSF13B, CD3E, CKLF, EDNRB, TNFRSF25, CX3CR1, LTB4R, CBLB, PTGER4, FYN, SOCS3, SLC11A1, KLRD1, BLNK, RNASE2, RORA, S100A6, IL7R, ORM1, ZAP70, MPO, CCR7, FGF13, FCER1G, CD8A, IFNGR1, C3AR1, RNASE3, PRKCQ, PTGDR, HLA-DMB, HCK, THBS1, CD28, GZMB, CCR3, RASGRP1, NCOR2, RSAD2, GNLY, NR3C2, TGFA, AKT3, ACVR1B, IL1R2, ADM, IL1R1, ARRB1, PLSCR1, HLA-DPB1, IL32, CAMP, IL10RB, BRAF, MARCO, CCL5, MAPK14, LCK, PRF1, BACH2, AHNAK, S100A12, CCL4, PGLYRP1, SH2D1A, CD3D, IL12RB1, IFIH1, HLA-DMA, CYBB, JAK2, LCN2, HLA-DPA1, CSF2RA, XCL1, NR1D2, S100P, IL1RN, IL2RB, IL10, FLT3LG, TLR8, IL18R1, HGF, CD81, OSM, RETN, ITK, CD3G, NFATC2, IL18RAP, ELANE, STAT1, CD247, JAK1, SH2D1B, LAT, NFATC3, LTF, TGFBR3, TXK, IL4R

Column: fgene-13-1038222.nxml--Stress
Caption: core genes, including CD8A, IL10, CCL5, CD28, LCK, CCL4, IL2RB, and STAT1 (Figure 4B). **Table 2**  The details of the core immune-related DEGsCD8AIL10CCL5CD28LCKCCL4IL2RBSTAT1
Genes (10): IL10, MAPK14, STAT1, CCL4, IL2RB, CCL5, ARRB1, CD8A, CD28, LCK

Column: fgene-13-1038222.nxml--MNC; fgene-13-1038222.nxml--Degree
Caption: core genes, including CD8A, IL10, CCL5, CD28, LCK, CCL4, IL2RB, and STAT1 (Figure 4B). **Table 2**  The details of the core immune-related DEGsCD8AIL10CCL5CD28LCKCCL4IL2RBSTAT1
Genes (10): IL7R, CCL4, LCK, CD28, ZAP70, IL10, STAT1, CCL5, IL2RB, CD8A

Column: fgene-13-1038222.nxml--Closeness; fgene-13-1038222.nxml--Radiality
Caption: core genes, including CD8A, IL10, CCL5, CD28, LCK, CCL4, IL2RB, and STAT1 (Figure 4B). **Table 2**  The details of the core immune-related DEGsCD8AIL10CCL5CD28LCKCCL4IL2RBSTAT1
Genes (10): MMP9, CD28, IL10, IL2RB, CCL4, LCK, CCL5, STAT1, IL7R, CD8A

Column: fgene-13-1038222.nxml--EPC
Caption: core genes, including CD8A, IL10, CCL5, CD28, LCK, CCL4, IL2RB, and STAT1 (Figure 4B). **Table 2**  The details of the core immune-related DEGsCD8AIL10CCL5CD28LCKCCL4IL2RBSTAT1
Genes (10): CD8A, CCL4, IL7R, STAT1, IL2RB, IL10, CD28, LCK, CCR7, CCL5

Column: fgene-13-1038222.nxml--Gene_symbol
Caption: core genes, including CD8A, IL10, CCL5, CD28, LCK, CCL4, IL2RB, and STAT1 (Figure 4B). **Table 2**  The details of the core immune-related DEGsCD8AIL10CCL5CD28LCKCCL4IL2RBSTAT1
Genes (8): CD8A, IL2RB, CCL4, CD28, IL10, STAT1, LCK, CCL5
